Source: Rummagene, which extracts columns of genes from supplementary tables. Genes are given as human symbols even where the study used another organism, and not in the table's order.

Genes (20): TNFRSF10A, SLCO4A1, SULT1C2, MYOCD, USP50, ITGB7, KCNC1, IGSF9, ANKRD45, ZP1, PGF, SLC37A4, MEDAG, CLDN20, CATSPER2, GMPR, LPAR4, AVPI1, PCDHA7, NPTX1
Column: fcvm-09-849175.nxml--Unnamed_0
Caption: The top 10 upregulated mRNAs and the top 10 downregulated mRNAs are shown in **Table 2**  List of the top 10 upregulated messenger RNAs (mRNAs) and the top 10 downregulated mRNAsCATSPER2ITGB7CLDN20GMPRUSP50PCDHA7ZP1SLC37A4KCNC1LPAR4PGFAVPI1ANKRD45TNFRSF10AMYOCDNPTX1SLCO4A1MEDAGIGSF9SULT1C2

Paper: PMC8985653
